Paper: PMC13713854
Source: Rummagene, which extracts columns of genes from supplementary tables. Genes are given as human symbols even where the study used another organism, and not in the table's order.

Column: SupplementaryFile2.xlsx-Table_S3-Table_S3_BKPyVN_Mac_specific_marker
Genes (75): ACSL4 ACTR3 ALDH2 ANKRD22 ANXA2 AREG BIRC3 C1orf162 CARD16 CASP4 CD44 CD48 CLEC12A CLEC4E COXFA4L3 CS CXCL9 CYCS EVI2B FBP1 FKBP5 FN1 GBP1 GBP2 GBP4 GBP5 HCAR2 HDGF IFI6 IFNGR1 IL13RA1 IL1RN IL2RG KIF5B LDHA LGALS3 LIMS1 LPCAT2 LRRC75A LRRK2 LTA4H MOB1A NAF1 OLR1 PEA15 PIM1 PLIN2 POLR1F PPA1 PPIF PPP1R18 PPP2CA PPT1 RAP1A RBMX RGCC RGS1 SERPINA1 SIGLEC10 SLAMF7 SLC25A5 SLC2A3 SNX10 SOCS3 SSR3 STAT1 SYNCRIP TAP1 TFRC TMEM52B TNFSF13B TRAM1 TUBB WARS1 ZNF385A

Column: SupplementaryFile2.xlsx-Table_S5-Unnamed_2
Genes (9): ATF4 ATP6V1B2 CD48 CD63 EIF4A2 GNS HAPSTR1 MCL1 PPP1R15B

Column: SupplementaryFile2.xlsx-Table_S6-ATF4-Table_S6_Significantly_perturbed_genes_following_virtual_knockout_of_ATF4
Genes (179): ACAA1 ACAA2 ACAT1 ACMSD ACOT13 ACY1 ADA2 ADI1 AGMAT AGXT2 AHCY AIF1 AK4 AKR1A1 AKR7A2 AKR7A3 ALDH6A1 ASPDH ASS1 ATOX1 ATP1B3 ATP5F1D ATP5IF1 ATP5MC3 ATP5ME ATP5MJ ATP5MK AURKAIP1 BBOX1 BCL2A1 BDH2 BHMT BHMT2 BKGD BNIP3 BPHL C1orf162 C5AR1 CAMK2N1 CD55 CD74 CD83 CD86 CDKN1A CHCHD10 CISD3 CLEC7A CMBL COA3 COX5B CRYL1 CRYZ CTSS CYB5A CYBB CYSTM1 DBI DCXR DDC DHRS4 DNPH1 DPYS ECHDC3 ECHS1 ECI1 ECI2 ELOB EPHX2 ETFB FBP1 FCER1G FN3K FTCD FTH1 FTL FXYD2 GAPDH GATM GCHFR GIPC2 GLYAT GLYATL1 GPD1 GPX4 GRHPR GSTA1 HADH HAGH HAO2 HGD HLA-DMB HLA-DPA1 HLA-DPB1 HLA-DRA HLA-DRB1 HPD HSD17B14 HSPA1A IER3 IGSF6 IMPA2 ISOC2 KDM6B KHK LAMTOR5 LDHB LGALS2 LITAF LYN LYZ MGAT1 MIF MIOX MORN2 MPC2 MSRA MT1F MT1G MT1H NAMPT NAT8 NDUFA3 NDUFC1 NFE2L2 NFKBIA NIT2 NQO2 NR4A1 NR4A2 NR4A3 OCIAD2 PBLD PCBD1 PCK1 PCK2 PDZK1 PDZK1IP1 PEBP1 PEPD PLAUR PLEK POLR2L PPP1R15A PPP1R16A PRDX1 PRDX3 PSAP PTGR1 QDPR QPRT RAB11FIP3 RBP5 REL RGS2 RIDA SAMHD1 SAT2 SCRN2 SDHC SHMT1 SLC6A13 SMIM24 SORD SPI1 SRGN STX11 SUCLG1 TMEM256 TNFAIP3 TNFRSF1B TPP1 TST TXN TXNDC17 TYROBP UQCR10 UQCR11 USH1C ZFP36

Column: SupplementaryFile2.xlsx-Table_S6-MCL1-Table_S6_Significantly_perturbed_genes_following_virtual_knockout_of_MCL1
Genes (5): CREM CXCR4 DUSP2 DUSP4 NR4A2
